Paper: PMC12703913
Source: Rummagene, which extracts columns of genes from supplementary tables. Genes are given as human symbols even where the study used another organism, and not in the table's order.

Column: 12903_2025_Article_7368.nxml-Table_3-Saliva_cytokine; 12903_2025_Article_7368.nxml-Table_3-Plasma_cytokine; 12903_2025_Article_7368.nxml-Table_4-Saliva_cytokine
Genes (6): CST5 FGF19 IL10 IL6 OSM TGFA

Column: 12903_2025_Article_7368.nxml-Table_4-Plasma_cytokine
Genes (22): ARTN AXIN1 CCL11 CCL20 CCL25 CCL8 CD5 CST5 CXCL10 CXCL11 CXCL9 DNER FGF19 GDNF IFNG IL18 IL6 LTA OSM SULT1A1 TNFRSF9 TNFSF10

Column: 12903_2025_Article_7368.nxml-Table_5-Protein
Genes (74): ADA ARTN AXIN1 CCL11 CCL13 CCL19 CCL2 CCL20 CCL23 CCL25 CCL28 CCL3 CCL4 CCL7 CCL8 CD244 CD274 CD40 CD5 CD6 CD8A CDCP1 CSF1 CST5 CX3CL1 CXCL1 CXCL10 CXCL11 CXCL5 CXCL6 CXCL8 CXCL9 DNER FGF19 GDNF HGF IFNG IL10 IL10RB IL12B IL13 IL18 IL2 IL20RA IL2RB IL33 IL4 IL5 IL6 IL7 KITLG LIF LIFR LTA MMP10 NGF NRTN NTF3 OSM S100A12 SIRT2 SLAMF1 STAMBP SULT1A1 TGFA TNF TNFRSF11B TNFRSF9 TNFSF10 TNFSF11 TNFSF12 TNFSF14 TSLP VEGFA
